Gene lists read by software from the paper's tables and supplementary files (Rummagene). Names were converted to human gene symbols, whatever the organism studied; row order is not kept.

Genes (25): BAK1, BAX, BCL2L11, BID, CASP3, CASP8, CCNA2, CCND1, CCND3, CCNE1, CCR7, CDKN1A, CDKN2A, CXCR4, MMP10, MMP2, OSMR, RAD50, RARB, TNFRSF10A, TNFRSF10B, TP53, XIAP, XRCC5, XRCC6
Column: 1479-5876-8-56.nxml--GENE
Caption: cell cycle regulation, cell signaling, differentiation, DNA repair, apoptosis, invasion and immune response (Table **2**)  Genes potentially regulated by modifications of histone acetylation in human CMBAKaBAXBCL-XBIDBIMCASP3CASP8MCL-1TRAILR1TRAILR2XIAPCCNACCND1CCND3CCNECDKN1ACDKN2ATP53KU70KU80KU86RAD50CCR7CXCR4MMP10MMP2OSMRRAP 1RARB

Paper: PMC2901206
